Source: Rummagene, which extracts columns of genes from supplementary tables. Genes are given as human symbols even where the study used another organism, and not in the table's order.

Genes (11): BTK, FLT3, ALK, MET, KIT, PDGFRA, ABL1, SMO, EGFR, ESR1, MAP2K1
Column: pharmaceuticals-15-00136.nxml--Protein
Caption: of drug-resistant and non-drug-resistant SAVs are listed for each training set protein-drug complex in **Table 3**  Numbers of drug-resistant and non-drug-resistant SAVs for each protein and drug in the training setABL1ALKBTKEGFRESR1FLT3KITMAP2K1PDGFRASMOMETTOTAL

Paper: PMC8878306
